Paper: PMC3192867
Source: Rummagene, which extracts columns of genes from supplementary tables. Genes are given as human symbols even where the study used another organism, and not in the table's order.

Column: supp_E11-05-0391_mc-E11-05-0391-s02.csv--Gene_Symbol
Caption: Supplemental Materials
Genes (32): IGFBP1, DUSP6, SLC2A3, SLC16A6, TSPAN8, TGFA, IGF2BP2, DUSP4, NRG1, CGA, GDF15, CFH, PAGE1, GDA, ANKRD1, SLITRK6, TENM2, TMPRSS3, KCNU1, ATL1, SPRY2, LHFPL6, IFIT3, MAP3K1, SCG5, F3, TMEM47, SLC40A1, CELF2, MFAP5, MYLK, SRGN
